Gene lists read by software from the paper's tables and supplementary files (Rummagene). Names were converted to human gene symbols, whatever the organism studied; row order is not kept.

Genes (6): CANX CD99 FCER2 HPX HRNR SERPINF1
Column: cancers-14-01135.nxml--Unnamed_0
Caption: that all biomarkers have the diagnostic potential to detect healthy men at 100% sensitivity (**Table 3**)  ROC analysis of the ELISA results for the detection of healthy men and high-grade PCa. The table shows the diagnostic performance of ELISA results obtained normalizing the concentration of the seven candidates with two control molecules (CD44 and RNASE2). The “all PCa grades” analysis identifies healthy men (reaching 100% sensitivity at a specific threshold), whereas the “high-grade (GS 7–9) PCa” analysis identifies true negatives as either healthy men or patients harboring GS 6 PCa (reaching 100% sensitivity at a specific threshold)All PCa gradesHPXPEDFCD99FCER2CANXHRNRHigh-grade PCa

Paper: PMC8909910
